Paper: PMC10010438
Gene lists read by software from the paper's tables and supplementary files (Rummagene). Names were converted to human gene symbols, whatever the organism studied; row order is not kept.

Column: Table_1.XLSX-Sheet1-Unnamed_6
Caption: and all F-statistics were greater than 10. Details of the IVs are presented in **Supplementary Table S1**  Click here for additional data file
Genes (616): ABAT, ABCA7, ABLIM1, ABLIM2, ACP3, ADAM12, ADAMTS14, ADAMTS17, ADAMTS8, ADAMTS9, ADCY10, ADCY9, ADGRE1, ADGRL2, ADGRL3, ADGRV1, ADNP, AFF1, AGAP1, AGBL1, AGBL4, AIFM3, AK5, AKAP6, AKIP1, AKNAD1, ALDH1A2, ALK, ALPK1, ALX4, ANK2, ANK3, ANKRD34B, ANKRD44, ANKRD7, ANKS4B, ANO2, AP2A2, AP3B1, APBA1, API5, APP, ARHGAP18, ARHGEF40, ARMC8, ARNT2, ASAP1, ASB3, ASTN2, ATF6, ATG16L1, ATG4C, ATP11A, ATP2B2, ATRNL1, AUTS2, AXDND1, B3GALT1, B3GALT5, B4GALT1, BANK1, BBS9, BCAS3, BCL2L14, BICD2, BNC2, BPIFB1, BRWD1, BTBD9, C10orf90, C18orf63, C2orf69, C6orf118, C7orf57, C8orf34, CAB39, CACHD1, CACNA1A, CACNA1D, CACNA2D1, CACNA2D3, CACNG8, CACUL1, CADM1, CADM2, CALN1, CAMK1D, CAMK2B, CAMK2D, CAMSAP3, CCDC3, CCNJL, CD226, CDC42EP3, CDH15, CDH20, CDIN1, CDK14, CDK20, CEP112, CEP55, CHRM3, CHRNA4, CLASP1, CLIC6, CLVS1, CMTM5, CMTM8, CNIH3, CNN2, CNOT4, CNTN5, CNTNAP2, CNTNAP5, COL14A1, COL21A1, COL23A1, COL25A1, COL4A1, COL4A4, COL5A1, COL5A3, COL9A1, COLEC11, COLEC12, CPAMD8, CPSF4L, CPXM2, CRADD, CREB5, CRPPA, CSMD1, CSMD2, CSNK1G2, CSTPP1, CTSZ, CTTNBP2, CTXND1, CUBN, CWH43, CYP3A43, CYP46A1, CYP7B1, DAB1, DAP, DAP3, DBH, DCDC1, DCDC2, DCDC2C, DCLRE1A, DDX60, DENND2C, DGCR6L, DGKB, DHX38, DKK3, DLC1, DLGAP1, DLGAP2, DNAH11, DNAI3, DNAI4, DNM1, DNM3, DOCK1, DOCK10, DOCK4, DPF3, DPY30, DPYS, DRC11L, DRC8, DRC9, DROSHA, DSCAM, DST, DUSP5, DYM, DYNC1H1, DYNC1I1, ECT2L, EDIL3, EFNA5, EGFLAM, EGLN3, EPHA3, ERBB4, EVC, EXOC4, EXPH5, FAM107B, FAM114A1, FAM135B, FAM163A, FAM3B, FARS2, FAT3, FAT4, FBN2, FBXW4, FCHO1, FCRL5, FGD4, FGF14, FHIT, FHOD3, FIBCD1, FKBP15, FLVCR2, FMN1, FMN2, FMNL2, FNDC3B, FOXN3, FOXP4, FRMD3, FRMD4A, FRMD6, FRY, FSCB, FSTL4, FTO, GABBR2, GABRA2, GALNT14, GATA3, GBE1, GCNT1, GFI1B, GFRA2, GLT1D1, GMDS, GMPR, GNAI1, GNG7, GNGT1, GPATCH3, GRB10, GREM2, GRIA4, GRID2, GRIN3A, GRIP1, GRM5, GSDME, GTF2F2, HABP2, HBS1L, HDAC3, HDAC9, HEATR6, HECW1, HERC3, HHAT, HIBCH, HIVEP3, HLF, HOXB7, HPCAL1, HSF2BP, ICA1L, IDE, IGDCC4, IGF1R, IGF2BP2, IGSF21, IL19, ILKAP, INPP5D, IRAG1, IRAG2, IRF8, ISM1, ITFG1, ITGA11, JAKMIP3, JPH3, KALRN, KCNA2, KCNC2, KCND2, KCNH5, KCNQ2, KIAA0040, KIAA0232, KIAA0930, KIAA1549, KIAA1755, KIF16B, KIRREL3, KLF13, KLF3, KLHL1, KLHL32, KMT5C, KNDC1, KTN1, L3MBTL4, LAMA2, LARP4B, LARS2, LCOR, LDB2, LDLRAD4, LEKR1, LEPR, LGR5, LHFPL2, LHFPL3, LINGO2, LMF1, LMX1B, LPP, LRAT, LRBA, LRP1B, LRP8, LRRC4C, LTBP1, LTF, LYN, MAGI2, MALRD1, MAMSTR, MAP3K19, MAPK4, MCF2L, MCM6, MCTP2, ME3, MED12L, MFSD6, MICAL2, MICAL3, MKI67, MKLN1, MMP20, MPP7, MPRIP, MPST, MRAP2, MSRA, MUC12, MYBPHL, MYH11, MYL10, MYO18B, MYO6, NADSYN1, NAV2, NCBP3, NCKAP5, NCKAP5L, NCMAP, NCOA7, NDUFA8, NELL1, NEMP1, NEO1, NFATC2, NFIA, NFIB, NHLRC2, NIBAN1, NID2, NKAIN2, NLGN1, NLRP5, NOS1, NOS2, NOVA2, NPAS3, NR4A1, NRG2, NRG3, NRP2, NRXN1, NSG2, NTM, NTN1, NTRK2, NUBPL, NUDT2, NXPH1, OAT, ONECUT2, OPCML, OPN3, OR10G3, OR2V2, OTOG, OVOL2, PAK5, PALLD, PALM, PALM2AKAP2, PAPPA2, PARD3B, PARPBP, PASK, PAX2, PBX1, PCDH7, PCLO, PCSK5, PCSK9, PCTP, PDE11A, PDE1C, PDE4D, PDE8A, PDE9A, PEX14, PFKFB3, PGCKA1, PHACTR1, PHRF1, PID1, PIK3C2G, PIK3R1, PIP4K2A, PITPNM3, PKHD1, PLA2G4A, PLCL1, PLCXD2, PLEKHA2, POR, PPARG, PPM1H, PPP4R4, PRDM16, PREP, PREX2, PRICKLE2, PRKCA, PRKCB, PRKCI, PRKCQ, PRKG1, PRR16, PRR27, PRSS27, PSMA5, PSME4, PTGER3, PTN, PTPN5, PTPRD, PTPRE, PTPRG, PTPRN2, PTPRS, PTPRT, PUM3, PUS7, PYGB, QTRT2, RAB3GAP1, RAE1, RAI14, RAP1A, RAP1GAP2, RASGRP3, RBFOX1, RBMS3, RBP3, REEP6, RERE, REV3L, RHOBTB1, RIC3, RIMBP2, RNF115, ROBO1, ROBO2, RORA, RPH3A, RSKR, RUNX1, RYR2, RYR3, SAMD5, SATB2, SAXO3, SCAND3, SCGB1A1, SDK1, SEMA4D, SEMA6B, SEPTIN9, SGCG, SGCZ, SGSM1, SH3D19, SH3RF3, SHLD1, SIAH3, SIGLEC8, SLC10A7, SLC14A2, SLC17A6, SLC17A8, SLC1A2, SLC24A2, SLC24A3, SLC25A26, SLC26A11, SLC29A4, SLC2A5, SLC30A10, SLC35C1, SLC35F3, SLC37A1, SLC39A11, SLC44A5, SLC67A1, SLC6A20, SLC7A5, SLC9A3, SLCO1B1, SLCO3A1, SLIT3, SMG7, SNRPN, SORCS2, SOX13, SOX5, SPAG17, SPMIP2, SPOCK2, SPSB1, ST6GALNAC3, ST8SIA2, STAC2, STAT4, STK39, STRN, SUCLG2, SULT4A1, SUOX, SYNE3, SYNPO2, SYT6, TACC1, TARBP1, TCERG1L, TDRD5, TECPR2, TEK, TENM2, TENM3, TENM4, TENT5A, TFIP11, TFRC, TGFBR3, THSD4, TIAM1, TM9SF2, TMEM132D, TMEM192, TMEM41B, TMOD2, TNIK, TNS1, TOP1MT, TOPAZ1, TP63, TRAP1, TRAPPC11, TRDN, TRIO, TRMT1L, TRPC4, TSHZ3, TSPAN13, TSPAN18, TTC23L, TTPAL, TUSC3, UBALD2, UBE2E3, UHRF1, ULK4, USH2A, USP10, UTRN, VAV2, VAX2, VGLL4, VNN1, VPS13A, VWA5A, WNT2, WWOX, WWTR1, XRN1, ZBTB16, ZBTB7C, ZC3H3, ZDHHC19, ZDHHC7, ZEB2, ZFHX3, ZFP62, ZFPM1, ZHX2, ZNF19, ZNF276, ZNF282, ZNF398, ZNF423, ZNF618, ZNF770
